Source: Rummagene, which extracts columns of genes from supplementary tables. Genes are given as human symbols even where the study used another organism, and not in the table's order.

Genes (6): TXNRD1, GCLM, GSTM1, NQO1, PRDX1, HMOX1
Column: OMCL2022-8652741.nxml--Target_gene
Caption: Invitrogen, USA according to the manufacturers' instructions. Then, the obtained cDNA and specific primers (**Table 1**)  Primer sequences used in qRT-PCRNrf2HO-1NQO1GCLMTXNRD1PRDX1GSTM1β-Actin

Paper: PMC9126665
